Paper: PMC6547427
Source: Rummagene, which extracts columns of genes from supplementary tables. Genes are given as human symbols even where the study used another organism, and not in the table's order.

Column: gkz199_supplemental_file.docx-0-Target
Caption: slope of standard curves generated using serial dilutions for each primer pair were evaluated (**Supplementary Table S1**)  Click here for additional data file
Genes (23): ACTB, COL10A1, FABP4, FOXP1, FZD1, FZD7, GLI1, LRP6, MCAM, NANOG, NRAS, NT5E, PDPN, POU5F1, ROR2, RPS14, SOX2, SOX9, SPP1, TBP, THY1, WNT3A, WNT5A
